Paper: PMC3287857
Source: Rummagene, which extracts columns of genes from supplementary tables. Genes are given as human symbols even where the study used another organism, and not in the table's order.

Column: 1753-6561-5-S9-S22.nxml--Gene
Caption: The results of the pathway analyses for data set 1 are given in Table **3**  p-Values for testing pathway and gene effects for data setsARNTELAVL4FLT1FLT4HIF3AKDRcInteractiondVEGFAVEGFCPathway
Genes (7): ARNT, ELAVL4, FLT1, FLT4, HIF3A, VEGFA, VEGFC
